Paper: PMC6359437
Source: Rummagene, which extracts columns of genes from supplementary tables. Genes are given as human symbols even where the study used another organism, and not in the table's order.

Column: sensors-19-00322.nxml--ML_CI; sensors-19-00322.nxml--CI_ML
Caption: **Table 7**  Comparison of the optimized clustering algorithmsFLFL/SIGANNRLPSOACOBCO
Genes (6): KLK15 BCO1 NTS RELN FLT3LG PIPOX
